Paper: PMC13556313
Source: Rummagene, which extracts columns of genes from supplementary tables. Genes are given as human symbols even where the study used another organism, and not in the table's order.

Column: mmc1.pdf-7-Unnamed_0; mmc2.pdf-11-Unnamed_0
Genes (6): G6PD, GAPDH, IDH2, ME1, ME2, ME3
